Paper: PMC12848741
Gene lists read by software from the paper's tables and supplementary files (Rummagene). Names were converted to human gene symbols, whatever the organism studied; row order is not kept.

Column: au5c01555.nxml-2-guest
Genes (5): BAG6, C6orf47, CLIC1, GPANK1, PRB3
